Paper: PMC4414286
Source: Rummagene, which extracts columns of genes from supplementary tables. Genes are given as human symbols even where the study used another organism, and not in the table's order.

Column: 13059_2015_637_MOESM6_ESM.pdf-1-ITGB4
Genes (10): FUBP1 EIF3M CD37 CXCL8 ZEB2 SF3B1 SDCBP PREX1 BRPF3 DBP

Column: 13059_2015_637_MOESM3_ESM.xlsx-B_top25_gPC_Loadings-Unnamed_0
Genes (209): MYCBP2 ST6GAL1 KHDRBS3 SLC12A2 FRS2 IRF1 MAP1B HTR4 CHCHD3 ELOVL6 NFIA RPL24 PCTP LRRK2 ANTXR2 TRPM7 CASP1 DPF2 ATAD2B ANO1 FGL2 CSRP1 NDRG2 EPB41L4B CEACAM1 SLC9A2 EPSTI1 LTN1 SQOR ESCO1 SUMF2 PTBP1 IFI16 TSPAN2 KCNMA1 AADAT R3HCC1L H4C16 IGFBP4 GPRC5A LUM TLN2 CAPN7 OGFRL1 ANGPTL2 SLA2 GNPNAT1 GPR171 SLCO2B1 STAG2 DPYSL2 MAP2K6 ABCC9 PLEK2 PLAAT4 CCL28 RPL21 ATP2C2 SRGAP1 CLMN DCN ADAM19 DOCK2 PLA2G10 WBP2 RPS27 H2AC20 CTDSPL ACTA2 NANS P2RX1 MXD1 MPC1 DHPS ANKRD49 PIGR BLTP1 DACH1 USP47 NID2 PARP16 PPP1R9A SORBS2 CFTR SLFN11 CYRIA CASP10 CLK4 MEDAG COPG1 CFI EDIL3 DCAF7 EPHA10 FZD4 SCD5 HPSE2 CBFB DAPP1 SLC26A6 ZNF362 CDK14 PLK2 TMX3 ERO1A EEF2 THOC2 BTK NLGN1 ADGRL3 PLSCR4 C2 GALNT3 UBE2L6 PLEK B2M MRPS35 USP34 MYLK IGSF3 PLCE1 CCDC3 PLD3 PRPF8 GRN FLNC TCF4 H2AC4 KCTD14 GFUS TRIM8 ARFGEF3 GSS DCUN1D3 CREBBP ERN2 CAV2 NXPE1 COL12A1 STXBP3 GBP2 ALDH1A1 ATG4A FHL1 NHLRC2 TNC ITGA6 HEATR5B RPS25 TPP1 CPA2 CDC42SE1 CDCA7 CSTF2 LAMB1 COX7C RAB25 LYVE1 VAMP2 MFAP4 RPL39 BRWD1 RPS15A DDHD1 AKAP12 APOO COA3 ZFC3H1 TMEM154 LCN2 MSRB3 BTN3A1 GTF3C3 CFB TMEM63A CLPTM1 CA2 NGEF PRPF39 THBS2 TAF4B MANSC1 SLC39A7 PLXNC1 FSTL1 MAP4K4 SECTM1 TMEM109 PDS5B GRK3 FBLN5 SYNM GNG11 PDZRN3 PM20D2 VSIG2 R3HDM2 ELAPOR1 ALG14 SPINK1 NDUFB9 ORC4 CD109 NEMF AGR2 PROS1 FXYD3 TXNDC17 PCCB

Column: 13059_2015_637_MOESM3_ESM.xlsx-C_List_of_75_medoids-New_Medoid
Genes (74): HLA-DRB5 NOP53 PABPC1 EGFL7 NLRP2 ADAM30 TNFSF15 FUBP1 MBD1 TAB1 SARAF ATG16L1 NPM1 BRPF3 LRRCC1 CEBPG SLC11A1 COL3A1 PARP4 SF3B1 ZPBP ITGB4 NOD2 MOAP1 CD37 ITPKA TSNAX TLR1 PREX1 TSC1 CD5L SRRM2 SYVN1 ICOSLG EIF3M HLA-E IL4 ZFP36 USO1 FHL2 IFNG MLF2 TLR9 HFE DPY30 VMAC NIPBL IL36R IL2 IRF5 LIF TNFSF18 MMEL1 CXCL8 AARSD1 NOX3 MYH9 NXPE1 NFIL3 HSPB1 HBA1 SIGLEC11 SDCBP FUT2 ZEB2 IL26 NFKB1 PRDX3 DBP IL23R SP3 PPIB TNFRSF4 GPS2
